Source: Rummagene, which extracts columns of genes from supplementary tables. Genes are given as human symbols even where the study used another organism, and not in the table's order.

Genes (16): HPD UMOD SLC13A3 KNG1 SLC7A8 VEGFA VDR XPNPEP2 DIO1 CDK10 MACROD1 SLC22A8 PIPOX SERPINA5 ALDH6A1 CALB1
Column: 1471-2105-12-46.nxml--gene_symbol
Caption: [12]. The top 20 entries from a t-test contrasting tumor versus normal samples (Table **3**)  Results from t-test contrasting normal versus tumor samples from the Lenburg renal cancer studyCALB1KNG1LRP16HPDSLC13A3SLC22A8PIPOXUMODSERPINA5DIO1ALDH6A1XPNPEP2SLC7A8VDRCDK10FLJ20920VEGF

Paper: PMC3045303
